Paper: PMC8808472
Gene lists read by software from the paper's tables and supplementary files (Rummagene). Names were converted to human gene symbols, whatever the organism studied; row order is not kept.

Column: 10495_2021_Article_1702.nxml--Gene_symbol
Caption: mix Applied Biosystems. We checked gene expression of RUNX2, BMP2, ALP, β-catenin, SOST (Table **1**)  Primer sequence used for qPCRBMP-2ALPRUNX2SOSTRANKLOPGβ-CatGAPDH
Genes (5): GAPDH RUNX2 SOST TNFRSF11B TNFSF11
